Source: Rummagene, which extracts columns of genes from supplementary tables. Genes are given as human symbols even where the study used another organism, and not in the table's order.

Genes (10): HDAC2 HDAC3 CD36 FASN HAT1 HDAC1 APOA4 MAP1LC3A PTGS2 SNAI1
Column: nihms-1679053.nxml--Antibodies
Caption: lysate in RIPA buffer with proteinase inhibitor were loaded. Antibodies used are listed in **Table 2**  Antibody listFASNCD36PPAR-αPPAR-γAPOA4LC3AKT-S473T-AKTCOX-2β-ACTINHDAC1HDAC2HDAC3HAT1SNAIL1Sirt1/Histone H3

Paper: PMC8095085
